Paper: PMC13785659
Source: Rummagene, which extracts columns of genes from supplementary tables. Genes are given as human symbols even where the study used another organism, and not in the table's order.

Column: 41523_2026_1020_MOESM2_ESM.xlsx-all_genes-Unnamed_1
Genes (1645): A2M, ABCB1, ABCC4, ABL1, ACKR1, ACKR2, ACKR3, ACKR4, ACO1, ACTA1, ACTG1, ACVR1B, ACVR1C, ACVR2A, ACVR2B, ACVRL1, ADA, ADA2, ADAR, ADCYAP1R1, ADIPOQ, ADIPOR1, ADIPOR2, ADM, ADM2, ADORA2A, ADRB1, ADRB2, ADRM1, AEN, AGER, AGRP, AGT, AGTR1, AGTR2, AHNAK, AIMP1, AKT1, AKT2, AKT3, ALB, ALCAM, AMBN, AMELX, AMH, AMHR2, ANGPT1, ANGPT4, ANGPTL1, ANGPTL2, ANGPTL3, ANGPTL4, ANGPTL5, ANGPTL6, ANGPTL7, ANOS1, ANP32B, ANXA1, ANXA6, AP3B1, APLN, APLNR, APOBEC3A, APOBEC3C, APOBEC3F, APOBEC3G, APOBEC3H, APOD, APOE, APOH, APOM, APP, AQP9, AR, ARAF, AREG, ARG2, ARRB1, ARTN, ATF1, ATF2, ATG10, ATG12, ATG16L1, ATG5, ATG7, ATM, AVP, AVPR1A, AVPR1B, AVPR2, AXL, AZGP1, AZU1, B2M, BACH2, BATF, BAX, BCL10, BCL2, BCL2L1, BCL3, BCL6, BDNF, BECN1, BID, BIRC5, BLK, BLNK, BMI1, BMP1, BMP10, BMP15, BMP2, BMP3, BMP4, BMP5, BMP6, BMP7, BMP8A, BMP8B, BMPR1A, BMPR1B, BMPR2, BPHL, BPI, BPIFA1, BPIFA2, BPIFA3, BPIFB1, BPIFB2, BPIFB3, BPIFB4, BPIFB6, BPIFC, BRAF, BRD8, BST1, BST2, BTC, BTK, C1QBP, C1R, C1S, C2, C3, C3AR1, C5, C5AR1, C5AR2, C7, C8G, CACYBP, CALCA, CALCB, CALCR, CALCRL, CALR, CAMP, CANX, CARD11, CARD9, CASP1, CASP10, CASP3, CASP8, CAT, CBL, CBLB, CBLC, CCK, CCL1, CCL11, CCL13, CCL14, CCL15, CCL16, CCL17, CCL18, CCL19, CCL2, CCL20, CCL21, CCL22, CCL23, CCL24, CCL25, CCL26, CCL27, CCL28, CCL3, CCL3L1, CCL3L3, CCL4, CCL4L1, CCL4L2, CCL5, CCL7, CCL8, CCN1, CCN2, CCN3, CCND3, CCR1, CCR10, CCR2, CCR3, CCR4, CCR5, CCR6, CCR7, CCR8, CCR9, CCRL2, CD14, CD160, CD164, CD180, CD19, CD1A, CD1B, CD1C, CD1D, CD1E, CD2, CD200, CD207, CD209, CD22, CD24, CD244, CD247, CD27, CD274, CD276, CD28, CD320, CD33, CD34, CD36, CD37, CD38, CD3D, CD3E, CD3G, CD4, CD40, CD40LG, CD44, CD46, CD47, CD48, CD5, CD53, CD55, CD58, CD59, CD6, CD63, CD68, CD7, CD70, CD72, CD74, CD79A, CD79B, CD80, CD81, CD83, CD84, CD86, CD8A, CD8B, CD9, CD96, CD99, CDC42, CDH1, CDH5, CDK1, CDK4, CDKN1A, CDNF, CEACAM1, CEACAM6, CEBPB, CELA1, CER1, CETP, CFB, CFD, CFI, CFP, CGA, CGB1, CGB2, CGB3, CGB5, CGB7, CGB8, CHGA, CHGB, CHIT1, CHP1, CHP2, CHUK, CIITA, CKLF, CLCF1, CLDN4, CLEC11A, CLEC4A, CLEC4M, CLEC7A, CLU, CMA1, CMKLR1, CMTM1, CMTM2, CMTM3, CMTM4, CMTM5, CMTM6, CMTM7, CMTM8, CNTF, CNTFR, COL3A1, COLEC10, COLEC12, CORT, CR1, CR2, CRABP1, CRABP2, CREB1, CREB5, CREBBP, CRH, CRHR1, CRHR2, CRIM1, CRIPTO3, CRLF1, CRLF2, CRLF3, CRP, CSF1, CSF1R, CSF2, CSF2RA, CSF2RB, CSF3, CSF3R, CSH1, CSH2, CSHL1, CSK, CSPG5, CSRP1, CST4, CTAGE1, CTCFL, CTF1, CTLA4, CTSB, CTSE, CTSG, CTSH, CTSL, CTSS, CTSW, CX3CL1, CX3CR1, CXCL1, CXCL10, CXCL11, CXCL12, CXCL13, CXCL14, CXCL16, CXCL17, CXCL2, CXCL3, CXCL5, CXCL6, CXCL8, CXCL9, CXCR1, CXCR2, CXCR3, CXCR4, CXCR5, CXCR6, CYBB, CYFIP2, CYLD, CYSLTR1, CYSLTR2, DAXX, DCD, DCK, DDX17, DDX43, DEFA1, DEFA1B, DEFA3, DEFA4, DEFA5, DEFA6, DEFB1, DEFB103A, DEFB103B, DEFB104A, DEFB104B, DEFB105A, DEFB105B, DEFB106A, DEFB106B, DEFB107A, DEFB107B, DEFB108B, DEFB110, DEFB112, DEFB113, DEFB114, DEFB115, DEFB116, DEFB118, DEFB119, DEFB121, DEFB123, DEFB124, DEFB125, DEFB126, DEFB127, DEFB128, DEFB129, DEFB130A, DEFB130B, DEFB131A, DEFB131B, DEFB132, DEFB134, DEFB135, DEFB136, DEFB4A, DEFB4B, DES, DHX58, DKK1, DLL4, DMBT1, DOCK9, DPP4, DUOX1, DUOX2, DUSP4, DUSP6, EBI3, ECD, ECPAS, ECSIT, EDN1, EDN2, EDN3, EDNRA, EDNRB, EED, EGF, EGFR, EGR1, EGR2, EIF2AK2, ELANE, ELAVL1, ELK1, ELN, ENDOU, ENG, ENTPD1, EOMES, EP300, EPCAM, EPGN, EPO, EPOR, EPPIN, ERAP1, ERAP2, EREG, ESM1, ESR1, ESR2, ESRRA, ESRRB, ESRRG, ETS1, EWSR1, F12, F13A1, F2R, F2RL1, FABP12, FABP2, FABP3, FABP4, FABP5, FABP6, FABP7, FABP9, FADD, FAM3B, FAM3C, FAM3D, FAS, FASLG, FCER1G, FCGR1A, FCGR2A, FCGR2B, FCGR3A, FCGR3B, FCGRT, FCN2, FEZ1, FGA, FGF1, FGF10, FGF11, FGF12, FGF13, FGF14, FGF16, FGF17, FGF18, FGF19, FGF2, FGF20, FGF21, FGF22, FGF23, FGF3, FGF4, FGF5, FGF6, FGF7, FGF8, FGF9, FGFR1, FGFR2, FGFR3, FGFR4, FGFRL1, FGR, FIGNL2, FLT1, FLT3, FLT3LG, FLT4, FN1, FOS, FOXJ1, FOXP3, FPR1, FPR2, FSHB, FSHR, FURIN, FUT7, FYN, GAL, GALP, GALR2, GALR3, GAST, GATA3, GBP2, GCG, GCGR, GDF1, GDF10, GDF11, GDF15, GDF2, GDF3, GDF5, GDF6, GDF7, GDF9, GDNF, GFAP, GH1, GH2, GHR, GHRH, GHRHR, GHRL, GHSR, GIP, GIPR, GKN1, GLP1R, GLP2R, GMFB, GMFG, GNAI1, GNLY, GNRH1, GNRH2, GNRHR, GPER1, GPHA2, GPHB5, GPI, GPR17, GPR32, GPR33, GRAP2, GRB2, GREM1, GREM2, GRK2, GRN, GRP, GSK3B, GTF3C1, GUCA2A, GZMB, GZMM, HAMP, HAVCR2, HBEGF, HCK, HCST, HDAC1, HDGF, HDGFL3, HFE, HGF, HJV, HLA-A, HLA-B, HLA-C, HLA-DMA, HLA-DMB, HLA-DOA, HLA-DOB, HLA-DPA1, HLA-DPB1, HLA-DQA1, HLA-DQA2, HLA-DQB1, HLA-DRA, HLA-DRB1, HLA-DRB3, HLA-DRB4, HLA-DRB5, HLA-E, HLA-F, HLA-G, HMGB1, HMOX1, HNF4A, HNF4G, HRAS, HRG, HSD11B1, HSP90AA1, HSP90AB1, HSPA1A, HSPA1B, HSPA1L, HSPA2, HSPA4, HSPA5, HSPA6, HSPA8, HTN1, HTN3, HTR1A, HTR3A, HTR3B, HTR3C, HTR3D, HTR3E, IAPP, ICAM1, ICAM2, ICAM3, ICAM4, ICOS, ICOSLG, IDO1, IFI16, IFI27, IFI30, IFI35, IFIH1, IFIT1, IFIT2, IFITM1, IFITM2, IFNA1, IFNA10, IFNA13, IFNA14, IFNA16, IFNA17, IFNA2, IFNA21, IFNA4, IFNA5, IFNA6, IFNA7, IFNA8, IFNAR1, IFNAR2, IFNB1, IFNE, IFNG, IFNGR1, IFNGR2, IFNK, IFNL1, IFNL2, IFNL3, IFNLR1, IFNW1, IGF1, IGF1R, IGF2, IGF2R, IGH, IGK, IGL, IKBKB, IKBKE, IKBKG, IL10, IL10RA, IL10RB, IL11, IL11RA, IL12A, IL12B, IL12RB1, IL12RB2, IL13, IL13RA1, IL13RA2, IL15, IL15RA, IL16, IL17A, IL17B, IL17C, IL17D, IL17F, IL17RA, IL17RB, IL17RC, IL17RD, IL17RE, IL18, IL18R1, IL18RAP, IL19, IL1A, IL1B, IL1R1, IL1R2, IL1RAP, IL1RN, IL2, IL20, IL20RA, IL20RB, IL21, IL21R, IL22, IL22RA1, IL22RA2, IL23A, IL23R, IL24, IL25, IL26, IL27, IL27RA, IL2RA, IL2RB, IL2RG, IL3, IL31, IL31RA, IL32, IL33, IL33R, IL34, IL36A, IL36B, IL36G, IL36R, IL36RN, IL37, IL38, IL3RA, IL4, IL4R, IL5, IL5RA, IL6, IL6R, IL6ST, IL7, IL7R, IL9, IL9R, ILF3, ILK, INHA, INHBA, INHBB, INHBC, INHBE, INPP5D, INS, INS-IGF2, INSL3, INSL4, INSL5, INSL6, INSR, IRAK1, IRAK2, IRAK4, IREB2, IRF1, IRF2, IRF3, IRF4, IRF5, IRF7, IRF8, IRF9, ISG15, ISG20, ISG20L2, ITCH, ITGA1, ITGA2, ITGA2B, ITGA4, ITGA5, ITGA6, ITGAE, ITGAL, ITGAM, ITGAV, ITGAX, ITGB1, ITGB2, ITGB3, ITGB4, ITK, JAG1, JAG2, JAK1, JAK2, JAK3, JAM3, JAML, JUN, JUND, KCNH2, KDR, KIR2DL1, KIR2DL2, KIR2DL3, KIR2DL4, KIR2DL5A, KIR2DS1, KIR2DS3, KIR2DS4, KIR2DS5, KIR3DL1, KIR3DL2, KIR3DL3, KIT, KITLG, KL, KLKB1, KLRC1, KLRC2, KLRC3, KLRC4, KLRD1, KLRG1, KLRK1, KNG1, KRAS, LACRT, LAG3, LALBA, LAMP1, LAMP2, LAMP3, LANCL1, LAT, LBP, LCK, LCN1, LCN10, LCN12, LCN15, LCN2, LCN6, LCN8, LCN9, LCNL1, LCP1, LCP2, LEAP2, LECT2, LEFTY1, LEFTY2, LEP, LEPR, LGALS3, LGMN, LGR4, LGR5, LGR6, LHB, LHCGR, LIF, LIFR, LILRA5, LILRB1, LILRB3, LIMS1, LMBR1, LMBR1L, LOC102723407, LPA, LRP1, LRRN3, LRSAM1, LTA, LTB, LTB4R, LTB4R2, LTBP1, LTBP2, LTBP3, LTBP4, LTBR, LTF, LTK, LY86, LY9, LY96, LYN, LYZ, MAF, MALT1, MANF, MAP2K1, MAP2K2, MAP2K4, MAP3K1, MAP3K14, MAP3K5, MAP3K7, MAP3K8, MAP4K2, MAPK1, MAPK11, MAPK14, MAPK3, MAPK8, MAPKAPK2, MAPT, MARCO, MASP1, MASP2, MAVS, MBL2, MC1R, MC2R, MC3R, MC4R, MCAM, MCHR1, MCHR2, MDK, MEF2C, MEFV, MERTK, MET, MFGE8, MIA, MICA, MICB, MIF, MLN, MLNR, MME, MMP12, MMP9, MNX1, MPL, MPO, MR1, MRC1, MS4A1, MS4A2, MSR1, MST1R, MSTN, MTNR1A, MTNR1B, MUC1, MUC4, MUC5AC, MX1, MX2, MYD88, MYDGF, NAMPT, NCAM1, NCF4, NCK1, NCK2, NCR1, NCR2, NCR3, NDP, NDRG1, NEDD4, NEFL, NENF, NEO1, NFAT5, NFATC1, NFATC2, NFATC3, NFATC4, NFKB1, NFKB2, NFKBIA, NFKBIB, NFKBIE, NFKBIZ, NFYA, NFYB, NFYC, NGF, NGFR, NLRC5, NLRP3, NLRX1, NMB, NMBR, NOD1, NOD2, NODAL, NOS1, NOS2, NOTCH1, NOX1, NOX3, NOX4, NOX5, NPFF, NPPA, NPPB, NPPC, NPR1, NPR3, NPY, NR0B1, NR0B2, NR1D1, NR1D2, NR1H2, NR1H3, NR1H4, NR1I2, NR1I3, NR2C1, NR2C2, NR2E1, NR2E3, NR2F1, NR2F2, NR2F6, NR3C1, NR3C2, NR4A1, NR4A2, NR4A3, NR5A1, NR5A2, NR6A1, NRAS, NRG1, NRG2, NRG3, NRG4, NRP1, NRP2, NRTN, NT5E, NTF3, NTF4, NTS, NUDT6, NUP107, OAS1, OAS3, OASL, OBP2A, OBP2B, OGFR, OGN, OLR1, OPRD1, OPRK1, OPRL1, OPRM1, ORM1, ORM2, OSGIN1, OSM, OSMR, OSTN, OXT, OXTR, PAEP, PAK1, PAK2, PAK3, PAK4, PAK5, PAK6, PBK, PCSK1, PCSK2, PDCD1, PDCD1LG2, PDF, PDGFA, PDGFB, PDGFC, PDGFD, PDGFRA, PDGFRB, PDGFRL, PDIA2, PDIA3, PDK1, PDYN, PECAM1, PENK, PF4, PF4V1, PGC, PGF, PGLYRP1, PGLYRP2, PGLYRP3, PGLYRP4, PGR, PGRMC2, PI15, PI3, PIK3CA, PIK3CB, PIK3CD, PIK3CG, PIK3R1, PIK3R2, PIK3R3, PIK3R5, PIN1, PLA2G2A, PLA2G6, PLAAT4, PLAU, PLAUR, PLCG1, PLCG2, PLSCR1, PLTP, PLXNA1, PLXNA2, PLXNA3, PLXNA4, PLXNB1, PLXNB2, PLXNB3, PLXNC1, PLXND1, PMCH, PML, PMP2, PNMA1, PNOC, POLR1G, POMC, POU2AF1, POU2F2, PPARA, PPARD, PPARG, PPBP, PPIA, PPP3CA, PPP3CB, PPP3CC, PPP3R1, PPP3R2, PPP4C, PPY, PRAME, PRDX1, PRDX2, PRF1, PRG2, PRKCA, PRKCB, PRKCD, PRKCE, PRKCG, PRKCQ, PRL, PRLH, PRLHR, PRLR, PROC, PROCR, PROK1, PROK2, PRTN3, PSEN1, PSEN2, PSMB10, PSMB7, PSMB8, PSMB9, PSMC1, PSMC2, PSMC3, PSMC4, PSMC5, PSMC6, PSMD1, PSMD10, PSMD11, PSMD13, PSMD14, PSMD2, PSMD3, PSMD4, PSMD5, PSMD6, PSMD7, PSMD8, PSME1, PSME2, PSME3, PSPN, PTAFR, PTGDR, PTGDR2, PTGDS, PTGER1, PTGER2, PTGER3, PTGER4, PTGFR, PTGS2, PTH, PTH1R, PTH2, PTH2R, PTHLH, PTK2, PTK2B, PTN, PTPN11, PTPN6, PTPRC, PTX3, PVR, PYCARD, PYY, QRFP, R3HDML, RABEP1, RABEP2, RAC1, RAC2, RAC3, RAET1E, RAET1G, RAET1L, RAF1, RAG1, RARA, RARB, RARG, RASGRP1, RASGRP3, RBP1, RBP2, RBP4, RBP5, RBP7, REG1A, REG3G, REL, RELA, RELB, REPS1, RETN, RETNLB, RFX5, RFXANK, RFXAP, RHOA, RIGI, RIPK2, RLN1, RLN2, RLN3, RNASE2, RNASE3, RNASE7, RNASEL, ROBO1, ROBO2, ROBO3, RORA, RORB, RORC, RPS6, RRAD, RSAD2, RUNX1, RUNX3, RXFP1, RXFP2, RXFP3, RXRA, RXRB, RXRG, S100A1, S100A10, S100A11, S100A12, S100A13, S100A14, S100A16, S100A2, S100A3, S100A5, S100A6, S100A7, S100A7A, S100A8, S100A9, S100B, S100G, S100P, S100Z, S1PR1, S1PR2, SAA1, SAA2, SBDS, SBNO2, SCG2, SCGB3A1, SCT, SCTR, SDC1, SDC2, SDC3, SDC4, SECTM1, SELL, SELPLG, SEM1, SEMA3A, SEMA3B, SEMA3C, SEMA3D, SEMA3E, SEMA3F, SEMA3G, SEMA4A, SEMA4B, SEMA4C, SEMA4D, SEMA4F, SEMA4G, SEMA5A, SEMA5B, SEMA6A, SEMA6B, SEMA6C, SEMA6D, SEMA7A, SEMG1, SEMG2, SEPTIN7, SERPINA3, SERPIND1, SERPING1, SFTPA1, SFTPA2, SFTPD, SH2B2, SH2D1A, SH2D1B, SH3BP2, SHC1, SHC2, SHC3, SHC4, SIGIRR, SIGLEC1, SKIC2, SLAMF1, SLAMF6, SLAMF7, SLC10A2, SLC11A1, SLC22A17, SLC29A3, SLC40A1, SLIT1, SLIT2, SLPI, SLURP1, SMAD2, SMAD3, SMPD3, SOCS1, SOCS3, SOD1, SORT1, SOS1, SOS2, SP1, SPA17, SPAG11A, SPAG11B, SPINK5, SPN, SPP1, SRC, SST, SSTR1, SSTR2, SSTR5, ST6GAL1, STAB2, STAT1, STAT2, STAT3, STAT4, STAT5B, STAT6, STC1, STC2, STING1, SYK, SYT17, SYTL1, TAB1, TAC1, TACR1, TAFA1, TAFA2, TAFA3, TAFA4, TAFA5, TAL1, TANK, TAP1, TAP2, TAPBP, TAPBPL, TBK1, TCF7, TCF7L2, TCHHL1, TEC, TEK, TFE3, TFEB, TFR2, TFRC, TG, TGFA, TGFB1, TGFB2, TGFB3, TGFBR1, TGFBR2, TGFBR3, THBD, THBS1, THPO, THRA, THRB, THY1, TICAM1, TICAM2, TIE1, TINAGL1, TIRAP, TK2, TKFC, TLR1, TLR2, TLR3, TLR4, TLR5, TLR6, TLR7, TLR8, TLR9, TMPRSS6, TMSB10, TMSB15A, TMSB15B, TMSB4X, TMSB4Y, TNC, TNF, TNFAIP3, TNFRSF10A, TNFRSF10B, TNFRSF10C, TNFRSF10D, TNFRSF11A, TNFRSF11B, TNFRSF12A, TNFRSF13B, TNFRSF13C, TNFRSF14, TNFRSF17, TNFRSF18, TNFRSF19, TNFRSF1A, TNFRSF1B, TNFRSF21, TNFRSF25, TNFRSF4, TNFRSF6B, TNFRSF8, TNFRSF9, TNFSF10, TNFSF11, TNFSF12, TNFSF13, TNFSF13B, TNFSF14, TNFSF15, TNFSF18, TNFSF4, TNFSF8, TNFSF9, TOLLIP, TOR2A, TP53, TPM2, TPT1, TRAF2, TRAF3, TRAF6, TREM1, TRH, TRHR, TRIM22, TRIM27, TRIM5, TRPC4AP, TSHB, TSHR, TSLP, TTK, TUBB3, TXK, TXLNA, TXNIP, TYK2, TYMP, TYROBP, UBC, UBR1, UBXN1, UCN, UCN2, UCN3, ULBP1, ULBP2, ULBP3, UMODL1, UNC93B1, USP9Y, UTS2, UTS2B, VAV1, VAV2, VAV3, VCAM1, VDR, VEGFA, VEGFB, VEGFC, VEGFD, VGF, VIM, VIP, VIPR1, VIPR2, VTN, WFDC2, WFIKKN1, WNT5A, XCL1, XCL2, XCR1, YTHDF2, ZAP70, ZC3HAV1, ZC3HAV1L, ZNF205, ZYX

Column: 41523_2026_1020_MOESM3_ESM.xlsx-PD-L1-Unnamed_1; 41523_2026_1020_MOESM3_ESM.xlsx-FC-Unnamed_1; 41523_2026_1020_MOESM4_ESM.xlsx-TROP2-Unnamed_1; 41523_2026_1020_MOESM4_ESM.xlsx-FC-Unnamed_1; 41523_2026_1020_MOESM5_ESM.xlsx-PD1-Unnamed_1; and 1 more
Genes (1169): A2M, ABCB1, ABCC4, ABL1, ACKR1, ACKR2, ACKR3, ACKR4, ACO1, ACTA1, ACTG1, ACVR1B, ADA, ADAR, ADIPOQ, ADIPOR1, ADIPOR2, ADM, ADM2, ADRB2, ADRM1, AEN, AGER, AGRP, AGT, AGTR1, AGTR2, AHNAK, AKT1, AKT3, ALB, ALCAM, AMBN, AMELX, AMH, AMHR2, ANGPT1, ANGPT4, ANGPTL2, ANGPTL4, ANGPTL7, ANP32B, ANXA1, ANXA6, AP3B1, APLNR, APOBEC3A, APOBEC3C, APOBEC3F, APOBEC3G, APOD, APOE, APOH, APOM, APP, AQP9, ARAF, AREG, ARG2, ARRB1, ARTN, ATF1, ATF2, ATG12, ATG5, ATG7, ATM, AVP, AVPR1B, AVPR2, AXL, AZGP1, AZU1, B2M, BACH2, BATF, BAX, BCL10, BCL2, BCL2L1, BCL3, BCL6, BECN1, BIRC5, BLK, BLNK, BMP1, BMP10, BMP15, BMP2, BMP3, BMP4, BMP5, BMP6, BMP7, BMP8A, BMPR1A, BPHL, BPI, BPIFA1, BRD8, BST1, BST2, BTC, BTK, C1QBP, C1R, C1S, C2, C3, C3AR1, C5, C5AR1, C5AR2, C7, C8G, CACYBP, CALCA, CALCB, CALCR, CALR, CAMP, CARD9, CASP1, CASP10, CASP3, CASP8, CAT, CBLC, CCK, CCL1, CCL11, CCL13, CCL16, CCL17, CCL18, CCL19, CCL2, CCL20, CCL21, CCL22, CCL23, CCL24, CCL25, CCL27, CCL4, CCL5, CCL7, CCL8, CCND3, CCR1, CCR10, CCR2, CCR3, CCR4, CCR5, CCR6, CCR7, CCR8, CCR9, CCRL2, CD14, CD160, CD164, CD180, CD19, CD1A, CD1B, CD1C, CD1D, CD1E, CD2, CD200, CD207, CD209, CD22, CD24, CD244, CD247, CD27, CD28, CD320, CD33, CD34, CD36, CD37, CD38, CD3D, CD3E, CD3G, CD4, CD40, CD40LG, CD44, CD46, CD48, CD53, CD55, CD58, CD6, CD63, CD68, CD7, CD70, CD72, CD74, CD79A, CD79B, CD81, CD83, CD86, CD8A, CD8B, CD9, CD96, CD99, CDC42, CDH1, CDH5, CDK1, CDK4, CDKN1A, CEACAM1, CEACAM6, CEBPB, CER1, CETP, CFB, CFD, CFI, CFP, CGA, CHGA, CHGB, CHIT1, CHP1, CHP2, CHUK, CIITA, CKLF, CLCF1, CLDN4, CLEC11A, CLEC4A, CLEC4M, CLEC7A, CLU, CMA1, CNTFR, COL3A1, COLEC10, COLEC12, CORT, CR1, CR2, CRABP1, CRABP2, CRH, CRHR1, CRHR2, CRIM1, CRLF1, CRLF2, CRLF3, CRP, CSF1, CSF1R, CSF2, CSF2RA, CSF2RB, CSF3, CSF3R, CSH2, CSHL1, CSK, CSPG5, CSRP1, CTAGE1, CTF1, CTSB, CTSE, CTSG, CTSH, CTSL, CTSW, CX3CL1, CX3CR1, CXCL1, CXCL10, CXCL11, CXCL12, CXCL13, CXCL2, CXCL3, CXCL5, CXCL6, CXCL8, CXCL9, CXCR1, CXCR2, CXCR3, CXCR4, CXCR5, CXCR6, CYBB, CYFIP2, CYLD, CYSLTR2, DAXX, DCK, DDX17, DDX43, DEFA4, DEFA5, DEFA6, DEFB1, DEFB126, DES, DHX58, DKK1, DMBT1, DOCK9, DPP4, DUOX1, DUOX2, DUSP6, EBI3, ECD, ECSIT, EDN2, EDN3, EDNRA, EDNRB, EED, EGF, EGR1, EGR2, EIF2AK2, ELANE, ELK1, ELN, ENDOU, ENG, EP300, EPCAM, EPO, EPOR, EPPIN, ERAP1, EREG, ESM1, ESR1, ESR2, ESRRA, ESRRG, EWSR1, F12, F13A1, F2R, F2RL1, FABP2, FABP3, FABP4, FABP5, FABP6, FABP7, FADD, FAM3C, FAS, FASLG, FCER1G, FCGR2B, FCGR3B, FCGRT, FCN2, FEZ1, FGA, FGF1, FGF13, FGF16, FGF17, FGF2, FGF20, FGF21, FGF22, FGF23, FGF3, FGF5, FGF6, FGF7, FGF8, FGFR2, FGFR3, FGFR4, FGR, FLT3, FLT3LG, FN1, FOS, FOXJ1, FPR1, FPR2, FSHB, FSHR, FURIN, FUT7, FYN, GAL, GALR2, GALR3, GAST, GATA3, GCG, GCGR, GDF10, GDF11, GDF15, GDF2, GDF3, GDF5, GDF9, GH1, GH2, GHR, GHRH, GHRHR, GIP, GIPR, GKN1, GLP1R, GLP2R, GMFB, GMFG, GNLY, GNRH1, GNRH2, GNRHR, GPER1, GPI, GPR17, GPR32, GRAP2, GREM1, GRN, GRP, GTF3C1, GUCA2A, GZMB, GZMM, HAMP, HBEGF, HCK, HDAC1, HDGF, HFE, HGF, HLA-A, HLA-B, HLA-C, HLA-DMA, HLA-DMB, HLA-DOA, HLA-DOB, HLA-DPA1, HLA-DPB1, HLA-DQA1, HLA-DQB1, HLA-DRA, HLA-DRB1, HLA-DRB4, HLA-E, HLA-F, HLA-G, HMOX1, HRAS, HRG, HSD11B1, HSP90AA1, HSP90AB1, HSPA1A, HSPA1B, HSPA1L, HSPA2, HSPA4, HSPA6, HSPA8, HTN1, HTN3, HTR1A, HTR3A, HTR3B, IAPP, ICAM1, ICAM2, ICAM3, ICAM4, ICOS, IDO1, IFI16, IFI27, IFI30, IFI35, IFIH1, IFIT1, IFITM1, IFITM2, IFNA1, IFNA10, IFNA2, IFNA21, IFNA5, IFNA6, IFNA8, IFNAR2, IFNB1, IFNG, IFNGR1, IFNGR2, IFNW1, IGF1, IGF2R, IKBKB, IKBKE, IKBKG, IL10, IL10RA, IL10RB, IL11, IL11RA, IL12A, IL12B, IL12RB2, IL13, IL13RA1, IL13RA2, IL15, IL15RA, IL16, IL17A, IL17B, IL17RB, IL18, IL18R1, IL18RAP, IL19, IL1A, IL1B, IL1R1, IL1R2, IL1RAP, IL1RN, IL2, IL20RA, IL21, IL22RA1, IL23A, IL24, IL25, IL26, IL27RA, IL2RA, IL2RB, IL2RG, IL3, IL32, IL33, IL36A, IL36G, IL36R, IL36RN, IL37, IL3RA, IL4, IL4R, IL5, IL5RA, IL6, IL6ST, IL7, IL9, IL9R, ILF3, ILK, INHA, INHBA, INHBB, INHBC, INHBE, INPP5D, INS, INSL3, INSL4, INSL5, INSL6, IRAK1, IRAK4, IRF2, IRF3, IRF4, IRF7, IRF8, IRF9, ISG15, ISG20, ISG20L2, ITGA2B, ITGA4, ITGA5, ITGA6, ITGAE, ITGAL, ITGAM, ITGAV, ITGAX, ITGB1, ITGB2, ITGB3, ITGB4, ITK, JAG1, JAG2, JAK1, JAK2, JAM3, JUN, JUND, KCNH2, KDR, KIR2DL4, KIR3DL2, KIR3DL3, KIT, KL, KLKB1, KLRC3, KLRC4, KLRD1, KLRG1, KRAS, LAG3, LALBA, LAMP1, LAMP3, LANCL1, LAT, LBP, LCK, LCN1, LCN2, LCP1, LCP2, LECT2, LEFTY1, LEFTY2, LEP, LEPR, LGALS3, LGMN, LGR4, LGR5, LHCGR, LIF, LILRB1, LMBR1L, LPA, LRP1, LRRN3, LTA, LTB, LTB4R2, LTBP1, LTBP4, LTBR, LTF, LTK, LY86, LY9, LY96, LYN, LYZ, MAF, MALT1, MANF, MAP2K1, MAP2K2, MAP2K4, MAP3K14, MAP3K5, MAP3K7, MAP3K8, MAP4K2, MAPK11, MAPK14, MAPK3, MAPKAPK2, MARCO, MASP2, MBL2, MC1R, MC2R, MC3R, MC4R, MCAM, MDK, MEF2C, MEFV, MERTK, MET, MFGE8, MIA, MICA, MICB, MIF, MLN, MLNR, MME, MMP12, MMP9, MNX1, MPL, MPO, MRC1, MS4A2, MSR1, MST1R, MSTN, MTNR1A, MTNR1B, MUC1, MUC4, MUC5AC, MX1, MX2, MYD88, MYDGF, NAMPT, NCF4, NCK2, NCR1, NCR2, NCR3, NDP, NDRG1, NEDD4, NEFL, NENF, NFATC1, NFKB1, NFKB2, NFKBIA, NFKBIB, NFKBIE, NFYB, NFYC, NGF, NGFR, NLRP3, NLRX1, NMB, NMBR, NOD1, NOD2, NOS2, NOTCH1, NOX1, NOX3, NOX5, NPFF, NPPA, NPPB, NPPC, NPR1, NPR3, NPY, NR0B1, NR0B2, NR1D1, NR1H2, NR1H3, NR1H4, NR1I2, NR1I3, NR2C1, NR2E1, NR2E3, NR2F1, NR2F6, NR3C1, NR3C2, NR4A1, NR4A2, NR4A3, NR5A1, NR5A2, NRG1, NRP1, NRTN, NT5E, NTF3, NTS, NUP107, OAS1, OAS3, OASL, OGFR, OLR1, OPRD1, OPRL1, OPRM1, ORM1, ORM2, OSGIN1, OXT, OXTR, PAEP, PAK2, PAK3, PAK4, PBK, PCSK1, PCSK2, PDGFA, PDGFB, PDGFC, PDGFD, PDGFRA, PDGFRB, PDGFRL, PDIA2, PDYN, PECAM1, PENK, PF4, PF4V1, PGC, PGF, PGLYRP1, PGLYRP4, PGRMC2, PI15, PI3, PIK3CA, PIK3CB, PIK3CD, PIK3R1, PIK3R3, PIN1, PLA2G2A, PLA2G6, PLAU, PLAUR, PLCG1, PLSCR1, PLTP, PLXNA1, PLXNA3, PLXNB1, PLXNB2, PLXNB3, PLXNC1, PLXND1, PMCH, PML, PNMA1, PNOC, POLR1G, POMC, POU2AF1, PPARD, PPARG, PPBP, PPP3CA, PPP3CB, PPP3CC, PPP3R1, PPP4C, PPY, PRAME, PRDX1, PRDX2, PRF1, PRG2, PRKCA, PRKCB, PRKCD, PRKCQ, PRL, PRLH, PROC, PROCR, PRTN3, PSEN2, PSMB10, PSMB7, PSMB8, PSMB9, PSMC1, PSMC3, PSMC4, PSMC5, PSMC6, PSMD1, PSMD10, PSMD11, PSMD13, PSMD14, PSMD2, PSMD3, PSMD4, PSMD5, PSMD6, PSMD7, PSMD8, PSME1, PSME2, PSME3, PSPN, PTGDR2, PTGDS, PTGER1, PTGER2, PTGER3, PTGER4, PTGFR, PTGS2, PTH, PTH1R, PTH2R, PTHLH, PTK2, PTK2B, PTN, PTPN11, PTPN6, PTPRC, PTX3, PYCARD, PYY, RABEP2, RAC1, RAC2, RAC3, RAF1, RAG1, RARA, RARB, RARG, RASGRP1, RASGRP3, RBP1, RBP4, REG1A, RELA, RELB, RETN, RFX5, RFXANK, RHOA, RIPK2, RLN1, RLN2, RNASE2, RNASE3, ROBO1, ROBO3, RORB, RPS6, RRAD, RUNX1, RUNX3, RXFP3, RXRA, RXRB, RXRG, S100A1, S100A10, S100A11, S100A12, S100A13, S100A14, S100A2, S100A3, S100A5, S100A6, S100A8, S100A9, S100B, S100G, S100P, S1PR1, SBNO2, SCG2, SCT, SCTR, SDC1, SDC2, SDC3, SDC4, SECTM1, SELL, SELPLG, SEMA3B, SEMA3C, SEMA3D, SEMA3E, SEMA3F, SEMA3G, SEMA4A, SEMA4C, SEMA4D, SEMA4G, SEMA5A, SEMA6C, SEMG1, SEMG2, SERPINA3, SERPIND1, SERPING1, SFTPA2, SFTPD, SH2B2, SH2D1A, SH3BP2, SHC1, SHC2, SIGIRR, SIGLEC1, SKIC2, SLAMF1, SLC10A2, SLC11A1, SLC22A17, SLC29A3, SLIT1, SLPI, SLURP1, SMAD3, SMPD3, SOCS1, SOD1, SOS2, SPA17, SPINK5, SPP1, SRC, SST, SSTR2, SSTR5, ST6GAL1, STAB2, STAT1, STAT4, STAT5B, STAT6, STC1, STC2, TAB1, TAC1, TACR1, TAL1, TANK, TAP1, TAPBP, TAPBPL, TBK1, TCF7, TCF7L2, TEC, TEK, TFE3, TFEB, TFR2, TFRC, TG, TGFA, TGFB1, TGFB2, TGFB3, TGFBR2, THBS1, THPO, THRA, THY1, TICAM1, TIE1, TINAGL1, TLR1, TLR2, TLR3, TLR5, TLR7, TMPRSS6, TMSB10, TMSB15A, TMSB15B, TMSB4X, TMSB4Y, TNC, TNF, TNFAIP3, TNFRSF10B, TNFRSF10C, TNFRSF11B, TNFRSF12A, TNFRSF13B, TNFRSF14, TNFRSF17, TNFRSF1A, TNFRSF1B, TNFRSF21, TNFRSF25, TNFRSF4, TNFRSF8, TNFSF10, TNFSF11, TNFSF12, TNFSF18, TNFSF4, TNFSF9, TP53, TPM2, TPT1, TRAF2, TRAF3, TREM1, TRH, TRHR, TRIM22, TRIM27, TRIM5, TRPC4AP, TSHB, TSHR, TTK, TUBB3, TXK, TXLNA, TXNIP, TYK2, TYMP, TYROBP, UBC, UBXN1, UCN, ULBP1, UNC93B1, UTS2, VAV1, VAV3, VCAM1, VDR, VEGFA, VEGFB, VEGFC, VGF, VIM, VIP, VIPR1, VIPR2, VTCN1, VTN, WFDC2, WNT5A, XCL1, XCR1, YTHDF2, ZAP70, ZNF205, ZYX
